Gene lists read by software from the paper's tables and supplementary files (Rummagene). Names were converted to human gene symbols, whatever the organism studied; row order is not kept.

Genes (48): ZNF469, SLF1, CCDC171, HES6, PSIP1, OVOL2, CCDC14, CKAP5, CEP135, CALM3, PAQR4, CFAP20DC, EVL, PITPNM1, DHFR, DEUP1, CCDC18, USP31, PHF10, SFMBT1, PHF7, MYCL, NEK2, CEP78, PLK4, DPY19L1, USP13, RANBP9, CCDC15, CEP120, POGLUT3, MYB, CEP152, OTUD4, KIF24, CDC20B, CEP350, STIL, PCM1, PLAAT1, CCNO, TBL2, BTG3, ASF1B, FOXN4, AP2B1, AGO2, E2F7
Column: 41392_2023_1511_MOESM2_ESM.xlsx-E6b_Regulatory_unit_top_genes-Unnamed_294
Caption: to various clusters using well-established sets of marker genes (Fig. 3c and Supplementary Data **1**)  Supplementary Data 1

Genes (44): NVL, LANCL2, CRELD1, SNX33, AGK, DDX59, VIPR1, SKA3, STAB1, BRAP, KRABD4, PHKB, FAM221B, ACACB, NKRF, RFX1, PYGO2, ZNF350, CNOT11, ADSL, POMGNT1, ARHGAP29, LYSMD4, ZNF335, NAP1L5, EDN1, OSBPL1A, ZBTB38, GPR4, CYP2B6, SIGMAR1, LRCH1, ENPP2, LIPT1, IGLL1, NUAK1, CDK9, MYO9A, ZNF43, IGLL5, ITPKB, ARHGAP19, EEF1AKMT3, DERL3
Column: 41392_2023_1511_MOESM2_ESM.xlsx-E6b_Regulatory_unit_top_genes-Unnamed_295
Caption: to various clusters using well-established sets of marker genes (Fig. 3c and Supplementary Data **1**)  Supplementary Data 1

Genes (49): EPS8, HDAC9, MARK1, SAMD9, LRRC4, IRF1, ANKRD36C, DOP1A, IKBKE, NOS2, IDO1, PARP14, PLEKHG7, PML, ST8SIA4, ZC3H12A, SYTL2, BIRC3, CYP3A5, TNFRSF10D, RESF1, CD55, C21orf91, MACC1, SAMD9L, TAP1, ISG20, TRIM31, APOL2, TLN2, DHRS9, RNF213, MUC4, MUC16, DUOXA2, ITGB8, SMCHD1, DDX3Y, MUC13, GBP3, STAT1, PLAU, IRAK3, ADGRF1, GBP4, STON2, WARS1, NCOA7, GCLC
Column: 41392_2023_1511_MOESM2_ESM.xlsx-E6b_Regulatory_unit_top_genes-Unnamed_296
Caption: to various clusters using well-established sets of marker genes (Fig. 3c and Supplementary Data **1**)  Supplementary Data 1

Genes (50): HAVCR2, SYK, C1orf162, SLA, AIF1, FTL, TYROBP, TGFBI, MYBL2, CD4, HLA-DPA1, PSAP, FTH1, LSP1, IKZF1, TMSB4X, DOCK2, ADA2, JAML, A1BG, HLA-DQB1, SPI1, NUPR1, HLA-DRB1, GPNMB, LST1, SDCBP, IRF8, THEMIS2, IRF7, ADA, SLC11A1, PLD4, HLA-DQA1, AOC3, C1QA, MPEG1, HLA-DPB1, LILRA4, MS4A7, LY96, PLIN2, CD74, KMO, SKAP2, RHOG, TMIGD2, COTL1, LAPTM5, GYPC
Column: 41392_2023_1511_MOESM2_ESM.xlsx-E6b_Regulatory_unit_top_genes-Unnamed_297
Caption: to various clusters using well-established sets of marker genes (Fig. 3c and Supplementary Data **1**)  Supplementary Data 1

Genes (50): SLC7A5, PRCP, TMEM273, SDS, IGFBP7, ACKR1, DUSP7, G0S2, LAMB3, GJB2, CITED4, TSPAN7, GLIPR1, FAM110C, HBEGF, TNS4, FKBP1A, MEOX1, MDFI, ENTPD7, FERMT1, LIMS1, TRAF1, CLMB, LAMA3, ETS2, RAMP2, VWF, NPC2, AQP1, SERPINE1, CFI, LAMC2, ITGB4, TNFRSF12A, HAPLN3, IFITM3, CREM, SELP, CD99, ODC1, CD300E, FST, FNIP2, COL17A1, RAMP3, CTSH, HYAL2, TINAGL1, SPHK1
Column: 41392_2023_1511_MOESM2_ESM.xlsx-E6b_Regulatory_unit_top_genes-Unnamed_298
Caption: to various clusters using well-established sets of marker genes (Fig. 3c and Supplementary Data **1**)  Supplementary Data 1

Genes (38): RADX, TMEM70, PSTK, PLA1A, CA8, ATL2, TNF, NXT2, APBA2, PDRG1, ZNF485, WASF3, CCDC163, PRAP1, ZSWIM9, VPS13B, FAXC, TACR1, TESPA1, SLC35A5, PAX1, NT5DC2, CD226, MT1H, PSMB11, TBCK, RMC1, POC1B, PMEPA1, P2RX6, ZNF577, NTAQ1, ZNF445, TBX6, KIF26B, SERPINB13, ANKRD46, CALCOCO2
Column: 41392_2023_1511_MOESM2_ESM.xlsx-E6b_Regulatory_unit_top_genes-Unnamed_299
Caption: to various clusters using well-established sets of marker genes (Fig. 3c and Supplementary Data **1**)  Supplementary Data 1

Genes (46): FLT3, ARID3A, SLCO4A1, CLIC3, CLEC4C, RNF223, RASAL3, CARHSP1, EGLN3, CCDC50, GZMB, SLA2, SELL, DNASE1L3, IRF8, SPIB, BCL11A, IRF7, WNT10A, LILRA4, MX1, PLD4, SEMA7A, CXCR3, CMPK2, SCT, PTCRA, ZFAT, LAMP5, IL2RG, SPINT1, TMIGD2, TMPRSS11D, SERTAD1, MX2, TMPRSS2, ADA, PRSS27, TMPRSS11E, LPIN1, ITM2C, SPSB3, ISG15, RHCG, MYBL2, PRSS22
Column: 41392_2023_1511_MOESM2_ESM.xlsx-E6b_Regulatory_unit_top_genes-Unnamed_300
Caption: to various clusters using well-established sets of marker genes (Fig. 3c and Supplementary Data **1**)  Supplementary Data 1

Genes (41): LYG2, DMRTA1, BPIFB2, CAMKMT, PPP1R14D, B4GALT1, FAM3D, LRMDA, SIGLEC15, LHFPL7, CDK2AP1, HMGCS2, MUC5B, ELAPOR2, CHRM1, FOLH1, FAM3B, LRRC75A, RASD1, NKX3-1, CGREF1, BEX5, PRDX4, SMAD9, DACH2, RAPSN, KIAA1586, NUS1, GPR150, GLYATL2, EGF, CNIH1, CBR3, NMRAL1, FCGBP, C3orf70, TRAPPC2L, PYCR1, REG4, FGGY, MAJIN
Column: 41392_2023_1511_MOESM2_ESM.xlsx-E6b_Regulatory_unit_top_genes-Unnamed_301
Caption: to various clusters using well-established sets of marker genes (Fig. 3c and Supplementary Data **1**)  Supplementary Data 1

Genes (37): HMGCR, CD1C, HNF1B, HSDL2, H4C16, FBXO31, IFT70A, STIMATE, C9orf43, STARD13, ZNF627, CHRNA10, NAA35, MOBP, CORO2B, TRIM36, PAMR1, ZFHX2, TSTD3P, ASTN2, ZNF324B, NGRN, REC8, NLRP8, SYNE3, AKAP3, GSDMA, ADAMTS8, SVEP1, UCHL1, DNAJC27, WDR24, SYTL3, SCN4B, OPRL1, RSPH10B2, VWA7
Column: 41392_2023_1511_MOESM2_ESM.xlsx-E6b_Regulatory_unit_top_genes-Unnamed_302
Caption: to various clusters using well-established sets of marker genes (Fig. 3c and Supplementary Data **1**)  Supplementary Data 1

Genes (45): MSLN, KIFC3, GPRC5A, SYT8, MESP2, TNNC1, VSIR, IFITM2, NR1D1, COXFA4L3, RBPMS, CLDN23, ADIRF, TMEM160, BCL2L1, ST3GAL4, GDPD3, KRT7, VAV1, VGLL1, LGALS3, C3, SPOCK2, SCARA3, LYNX1, GFOD1, ARRB2, RPTN, PLAC8, MYL11, C6orf132, PAQR4, ANXA3, ASS1, GCLM, LYPD2, MUC4, TFPI2, STEAP4, MESP1, IL1R1, CCN1, TRIM16, PPP2R2B, ANXA11
Column: 41392_2023_1511_MOESM2_ESM.xlsx-E6b_Regulatory_unit_top_genes-Unnamed_303
Caption: to various clusters using well-established sets of marker genes (Fig. 3c and Supplementary Data **1**)  Supplementary Data 1

Genes (50): ITM2A, LIFR, S1PR1, CAVIN1, IFITM2, GNG11, GIMAP7, ACKR1, TM4SF18, NPDC1, SHE, ARL4A, SNCG, GIMAP6, JAM2, PREX2, ADGRL4, GIMAP1, LDB2, GIMAP4, NOSTRIN, ECSCR, ERG, CLEC14A, RAMP3, SH3BP5, SPARCL1, GIMAP5, ROBO4, IGFBP4, SOX18, VWF, CCL14, PRKCH, CLDN5, ZEB1, TSPAN7, TMEM88, CD93, AQP1, MMRN1, CAVIN2, EMCN, IFITM3, RAMP2, ID3, EGFL7, DIPK2B, TGFBR2, SELP
Column: 41392_2023_1511_MOESM2_ESM.xlsx-E6b_Regulatory_unit_top_genes-Unnamed_304
Caption: to various clusters using well-established sets of marker genes (Fig. 3c and Supplementary Data **1**)  Supplementary Data 1

Genes (44): CHRNA1, TDRD7, ERMARD, LIPA, DNASE1L3, CTSB, MRC1, VWA8, LGMN, TLR2, LRRN4CL, COL5A1, ANO7, STAB1, ZDHHC2, SLC36A1, CTSZ, NPL, ASB6, CD84, CCR2, APOC4, RGL3, FOLR2, HAAO, CELF5, NPC2, PSAP, LILRA4, NFAM1, GRAMD1A, SLC40A1, RECQL, FFAR2, CNOT3, IGF2R, NBN, CMKLR1, ZNF804A, MARCKS, ZFP57, MS4A6A, POMC, SLC4A8
Column: 41392_2023_1511_MOESM2_ESM.xlsx-E6b_Regulatory_unit_top_genes-Unnamed_305
Caption: to various clusters using well-established sets of marker genes (Fig. 3c and Supplementary Data **1**)  Supplementary Data 1

Genes (45): FOS, TNF, IL1A, PLTP, CCL3L3, GPR171, ZFP36, CFD, NOD1, XCL1, MAFB, SCML4, NCR3, NFKBIE, CCL4, PTPN7, CCL3, TNFAIP3, CXCR6, ABL2, ALDH1A2, IL1B, BTG2, EGR3, DUSP2, CD160, P2RX7, CXCL3, NFKBIA, TNIP3, CXCL2, EGR2, IFNG, STK17A, INHBA, PPP1R18, SLA, KLRB1, NFKBID, LOXL3, CCL4L1, RBP4, EGR1, CCL3L1, CD69
Column: 41392_2023_1511_MOESM2_ESM.xlsx-E6b_Regulatory_unit_top_genes-Unnamed_306
Caption: to various clusters using well-established sets of marker genes (Fig. 3c and Supplementary Data **1**)  Supplementary Data 1

Genes (43): ZNF737, C14orf119, CISH, ZFYVE28, ZNF676, CMTM3, TGFB2, NR1H3, ALG12, CARNMT1, ZNF333, DET1, C1orf216, UBE2Q2, ZNF681, RNASEK, PAK3, NCOR2, HEXIM2, LAG3, PPM1N, INTS7, ADCY7, TICAM2, MIMS1, GABPB1, ZCCHC4, OSGIN2, SENP8, SLC35E4, EIF5AL1, MT1A, SUPT3H, ZNF273, ZNF714, ZNF479, ZNF319, EOMES, ARHGAP10, MYADM, SYNPO2, SLC26A4, RFNG
Column: 41392_2023_1511_MOESM2_ESM.xlsx-E6b_Regulatory_unit_top_genes-Unnamed_307
Caption: to various clusters using well-established sets of marker genes (Fig. 3c and Supplementary Data **1**)  Supplementary Data 1

Genes (43): CLXN, CFAP36, TSPAN2, TMEM106C, ACTR6, B9D2, CBY1, COPRS, CCNA1, ROPN1L, IL5RA, KATNAL2, ERLN, ERCC1, ANKRD54, H1-2, CEP112, STK32C, ZNF599, MUC12, PLAAT1, UCP2, H2BC11, PPP1R2, DYNLT2B, NDUFAF3, CCDC74A, TAGLN2, EXOSC10, AKR7A2, KIF9, NEK2, HSBP1, CCDC34, PCYT2, PSIP1, RSPH9, CALM3, EEPD1, ZNF487, IDH2, SPACA9, FCGR2B
Column: 41392_2023_1511_MOESM2_ESM.xlsx-E6b_Regulatory_unit_top_genes-Unnamed_308
Caption: to various clusters using well-established sets of marker genes (Fig. 3c and Supplementary Data **1**)  Supplementary Data 1

Genes (47): EMP3, P2RX4, DDIT3, CTSA, SUPV3L1, CD99, HAVCR2, NUPR1, FGR, GLRX2, KIFC2, RHOB, PLA2G7, CEBPG, NSMAF, TRIB3, HLA-G, TSPAN4, SHMT2, CBS, MTHFD2, TSC22D3, GBA1, HS3ST2, MGAT2, TRAF5, RRAGC, UPP1, MAD1L1, ATF3, BATF3, WFDC1, PLBD2, SNX11, RNFT1, ATF4, CD68, ARID3A, MSLN, LYSET, TARS1, CHST11, PSAT1, ARL6IP6, AOC2, CAPG, LENG1
Column: 41392_2023_1511_MOESM2_ESM.xlsx-E6b_Regulatory_unit_top_genes-Unnamed_309
Caption: to various clusters using well-established sets of marker genes (Fig. 3c and Supplementary Data **1**)  Supplementary Data 1

Genes (47): TCEAL7, CACNA2D1, IGFBP5, SPOCK1, LGALS2, CHGB, GRP, ENTPD8, NR2F1, NUP210, GPR183, UGT8, CNTNAP2, TCERG1L, ST18, SCN3A, PDGFD, TMEM176B, SYT1, RGCC, EMP3, BEX1, NR4A3, RBM11, PROX1, LY6H, PHGR1, FGFR1, NEB, PEG10, HOXB5, ZNF676, SLC12A5, SMAD7, SERP2, RIMS2, KLHDC1, KRT40, FOXA2, TMEM198, DNAJC12, NLN, CNTN1, SCN7A, ZNF571, CACNB4, RAB3B
Column: 41392_2023_1511_MOESM2_ESM.xlsx-E6b_Regulatory_unit_top_genes-Unnamed_310
Caption: to various clusters using well-established sets of marker genes (Fig. 3c and Supplementary Data **1**)  Supplementary Data 1

Genes (48): LUZP1, ZBED6, CSRP2, HLA-A, MYL12A, PHF6, PPP1R12A, LAP3, CEBPZ, CMPK2, TNFSF10, HLA-C, HLA-E, PSMB8, PRDX1, IFI16, CALB2, NCK1, LIMA1, MX1, LMNA, IFNGR1, IFITM3, CLEC2B, HLA-F, HLA-B, GALNT13, BST2, PPFIBP1, MUCL1, RDX, SP100, DDX10, AKR1C3, ITM2B, CTTNBP2NL, PLSCR1, HIF1A, RELL2, FBXO2, CALCOCO2, PDCD10, PSMB9, IFI27, MGST2, SF3B1, HLA-G, SHISA2
Column: 41392_2023_1511_MOESM2_ESM.xlsx-E6b_Regulatory_unit_top_genes-Unnamed_311
Caption: to various clusters using well-established sets of marker genes (Fig. 3c and Supplementary Data **1**)  Supplementary Data 1

Genes (50): SUMO1, COQ10B, SRP9, PFN1, ZNG1A, GGPS1, CGRRF1, PPIC, ZFAND6, TMED2, DERL2, AP3S1, ETFRF1, EIF4E, NDUFA5, HMGN1, PTMA, C11orf58, ANAPC13, MMADHC, RHEB, SNX3, TM2D1, COX7A2L, PRDX3, TMEM9B, PYURF, SMIM15, POLR2K, SELENOT, SPTSSA, ARL5A, SAR1A, OST4, SCOC, BRK1, CYB5A, CAPZA2, CNN3, ARF4, ERH, UBE2N, ATP6V1G1, SCP2, TMEM230, CAMTA1, SUMO2, BET1, LYPLA1, SNX4
Column: 41392_2023_1511_MOESM2_ESM.xlsx-E6b_Regulatory_unit_top_genes-Unnamed_312
Caption: to various clusters using well-established sets of marker genes (Fig. 3c and Supplementary Data **1**)  Supplementary Data 1

Genes (50): SMCHD1, BLTP1, SYTL2, IL6ST, STK17B, AHR, RDH10, VPS13C, FNBP4, ANKRD36C, SKIL, PARP14, UGCG, SLC6A14, PAFAH1B1, LCOR, HIVEP2, DDX17, PGM2L1, RNF213, ITPRIPL2, BIRC3, NCOA7, UBA6, TLE4, PKN2, LMO7, STEAP4, SGMS2, CCNL1, MACC1, ZC3H12C, SLFN5, STAT1, KLHL9, CEACAM6, CP, RNF19A, OCLN, IGFBP3, HS3ST1, ALCAM, MET, SUSD6, CD55, EPS8, DOP1A, MAPK6, VMP1, NR6A1
Column: 41392_2023_1511_MOESM2_ESM.xlsx-E6b_Regulatory_unit_top_genes-Unnamed_313
Caption: to various clusters using well-established sets of marker genes (Fig. 3c and Supplementary Data **1**)  Supplementary Data 1

Genes (43): CD3D, CD3G, PGLYRP2, CD6, CD8B, ITK, GZMM, CD247, TRAF3IP3, GZMA, SLA2, CD160, BCL11B, PLEKHF1, LCK, KLRC2, KLRC1, SCML4, IL26, LAT, NR0B1, DYRK3, GPR171, CCL5, CAMK4, NCR3, CD3E, KLRB1, IL32, CD7, FYN, MSC, CD2, CD8A, PTPN7, PTPRCAP, CORO1A, RGL4, SKAP1, TMIGD2, ITGA1, RHOH, SIT1
Column: 41392_2023_1511_MOESM2_ESM.xlsx-E6b_Regulatory_unit_top_genes-Unnamed_314
Caption: to various clusters using well-established sets of marker genes (Fig. 3c and Supplementary Data **1**)  Supplementary Data 1

Genes (39): CLCN6, SAA2, ESCO1, TRPS1, CRX, MOB3C, EPHX4, SUPT16H, USP27X, ZNF653, ZDBF2, RPUSD2, GRAMD1A, PWWP3B, RENBP, ATP6V1C2, ARL9, TADA2A, PIAS4, SMARCA5, EPC1, ASCC3, UHRF2, LAG3, TRIM59, ST3GAL3, SENP6, ARMCX2, STC1, DACH1, SLC39A10, IL1R1, RAD17, HEATR1, SUFU, ZNF225, MSLN, HSPA5, SMARCAL1
Column: 41392_2023_1511_MOESM2_ESM.xlsx-E6b_Regulatory_unit_top_genes-Unnamed_315
Caption: to various clusters using well-established sets of marker genes (Fig. 3c and Supplementary Data **1**)  Supplementary Data 1

Genes (49): ZNF471, NUPR1, GYPC, GCA, OAZ1, HEXB, C1orf162, GPD1, SERPINA1, CD37, HLA-DRB1, FBP1, CARD16, BLTP3B, HLA-DMA, TMSB4X, FAM89A, FTL, MS4A7, MCEMP1, FCGRT, LY86, GSTO1, NCF2, ALDH2, CYBA, MCOLN1, LTA4H, ABCG1, CD52, STAC, FABP4, FTH1, FES, CTSS, GLRX, STXBP2, PLBD1, TKT, PPARG, HLA-G, FPR2, HLA-DRA, CLEC12A, GMFG, TBCE, TREM1, EVI2B, ALOX5AP
Column: 41392_2023_1511_MOESM2_ESM.xlsx-E6b_Regulatory_unit_top_genes-Unnamed_316
Caption: to various clusters using well-established sets of marker genes (Fig. 3c and Supplementary Data **1**)  Supplementary Data 1

Genes (46): CDC20B, HES6, AP2B1, PCM1, MYB, NT5E, ADGRB2, NFYA, TP73, MDM2, ANLN, YWHAH, MELTF, CEP78, KLHL41, HYLS1, CEP97, MYCL, BTG3, DHFR, DGCR6, POGLUT3, RANBP9, HACD3, CD99L2, STIL, SLC4A8, CDKN1C, USP13, CEP120, PLK4, YPEL1, ZBTB21, CCDC14, RMI1, CCNO, FOXJ1, FOXN4, DPY19L1, E2F7, TM7SF3, CDKN2A, NEURL1B, CEP135, NUP58, CARHSP1
Column: 41392_2023_1511_MOESM2_ESM.xlsx-E6b_Regulatory_unit_top_genes-Unnamed_317
Caption: to various clusters using well-established sets of marker genes (Fig. 3c and Supplementary Data **1**)  Supplementary Data 1

Genes (49): PLEKHF1, FNIP2, C15orf62, SOCS3, ATP6V1F, ACTG1, ELOC, OAS1, LIMS1, TPD52L2, ATP6V0B, A2ML1, S100A10, YWHAH, EMP3, PITX1, TMPRSS11D, ARL4C, EVA1B, KLK13, RAC1, PEA15, SOCS2, RALA, TTC22, ACTB, HSPA6, GK, DHX35, ARHGAP27, H3-3B, PCBP1, HPGD, HRH1, DUOXA2, SPRR2D, ARF6, UNC13D, RAB1A, SPRR2A, UBE2B, TGIF1, DERL1, ARHGDIA, HSPB8, YPEL5, TMBIM1, NTAN1, RHEB
Column: 41392_2023_1511_MOESM2_ESM.xlsx-E6b_Regulatory_unit_top_genes-Unnamed_318
Caption: to various clusters using well-established sets of marker genes (Fig. 3c and Supplementary Data **1**)  Supplementary Data 1

Genes (49): SAMD14, NRXN3, CALCRL, TFPI, S1PR1, ARC, GOLIM4, FOXF1, GJA5, HOXA7, TMEM100, SERPINE2, ABI3BP, CCDC13, GATA6, ZNF343, FCN3, ADGRF5, FCSK, RIOK1, PTPRG, DKK2, SHE, CNTNAP3B, TMTC1, FKBP14, ARHGAP29, LBX2, ABAT, IFNGR1, SLC12A5, NPR3, STARD8, TAL1, ENPP2, CHRM1, PRDM16, PAK4, LEPR, ETS1, PTPRB, HEY1, PLCXD3, CXCL12, PTPRM, ARGLU1, HMGCR, GPER1, KIF14
Column: 41392_2023_1511_MOESM2_ESM.xlsx-E6b_Regulatory_unit_top_genes-Unnamed_319
Caption: to various clusters using well-established sets of marker genes (Fig. 3c and Supplementary Data **1**)  Supplementary Data 1

Genes (47): DDIT3, CD1C, IER2, RGS1, KLF6, RCAN1, CCL3, ARMCX1, CDKN1A, ZNF57, DUSP1, SEMA6B, CITED2, TM6SF1, NRARP, ARID5A, RASGEF1B, JUND, HSPA6, PPP1R15A, JUN, TRIB3, CFP, NR4A1, THBD, KLF4, KLF10, ATF3, LYSMD4, RPTN, JUNB, SLC3A2, PAPSS2, CMTM3, FOSL1, SLC2A3, MRLN, H1-2, MAFF, FOSB, ABL2, B3GNT5, SDS, SNAI1, ZFP36, GADD45B, DNAJB1
Column: 41392_2023_1511_MOESM2_ESM.xlsx-E6b_Regulatory_unit_top_genes-Unnamed_320
Caption: to various clusters using well-established sets of marker genes (Fig. 3c and Supplementary Data **1**)  Supplementary Data 1

Genes (51): RHOD, TINAGL1, COL17A1, HBEGF, C6orf141, LAMB3, MDFI, LETM2, S100A2, SREK1IP1, LYAR, UPP1, GJB3, TNFRSF12A, HMGA2, NAV3, PTHLH, FERMT1, KIF13A, SLC7A5, LAMA3, H2AC18, UBE2S, CITED4, CDCA8, PNP, SERPINB5, POLR3G, FSCN1, CRLF1, EFNB1, NDRG1, PPARD, FST, HMGA1, DUSP7, ITGA6, LAMC2, FOSL1, SACK1A, SIAH3, ODC1, GJB2, G0S2, TEX10, ITGB4, MT1G, NEUROD2, PPP1R14B, SFN, CLMB
Column: 41392_2023_1511_MOESM2_ESM.xlsx-E6b_Regulatory_unit_top_genes-Unnamed_321
Caption: to various clusters using well-established sets of marker genes (Fig. 3c and Supplementary Data **1**)  Supplementary Data 1

Genes (40): PUS7L, CCDC136, LYPD1, SYCE3, TSR3, PROS1, CPEB1, PGM5, CAPN11, ASCL4, PARP11, NAP1L2, IDUA, ZNF222, RARRES1, RERGL, PCNX4, ZNF277, CC2D1B, MT1G, F13A1, CCR3, SLAMF7, MAD2L1BP, C2orf72, SMARCAD1, RNF8, FNBP1L, PRPF39, MT1M, SLC4A8, COX18, CHD7, UBE4B, TDRP, P4HA1, NCDN, MT1F, GRB10, SIGLEC10
Column: 41392_2023_1511_MOESM2_ESM.xlsx-E6b_Regulatory_unit_top_genes-Unnamed_322
Caption: to various clusters using well-established sets of marker genes (Fig. 3c and Supplementary Data **1**)  Supplementary Data 1

Genes (50): TSPAN7, RAMP2, IFITM2, HYAL2, CYYR1, NOSTRIN, CLEC14A, EMCN, APLNR, MEOX1, KLF2, SCN11A, MCAM, CCM2L, ECSCR, JUNB, PLVAP, EGFL7, SOX17, ICAM2, CD79B, ARHGAP29, ICAM1, MSC, CAVIN1, NFKBIA, DLC1, HSPA12B, BCL6B, SHE, AQP1, CDH5, ADAMTS4, CD34, HLA-DOB, CCDC85B, ROBO4, HSPG2, ADAMTS9, SH2D3C, NRN1, VCAM1, CAV1, ITM2A, MEF2C, GNG11, SYT15, ESAM, CPLX1, SOX18
Column: 41392_2023_1511_MOESM2_ESM.xlsx-E6b_Regulatory_unit_top_genes-Unnamed_323
Caption: to various clusters using well-established sets of marker genes (Fig. 3c and Supplementary Data **1**)  Supplementary Data 1

Genes (47): TRIB1, CCK, DUSP1, BICD2, MCL1, CACTIN, FOSB, JUNB, TNFSF15, GADD45B, FOS, EIF4A3, NR4A3, NR4A1, STARD8, POU5F1, KDM6B, FSCN1, EPOP, BAMBI, LY6K, JUND, KLF4, PPP1R15A, AP3B2, ATF3, MMP19, TXN, PELI1, KYAT1, NRARP, SLC2A3, ZNF251, EGR2, KLF6, MXD1, PLK3, RCAN1, LMNA, EGR3, TENT5B, CCNF, MYADM, CXCL3, RASGEF1B, GGT5, MMP13
Column: 41392_2023_1511_MOESM2_ESM.xlsx-E6b_Regulatory_unit_top_genes-Unnamed_324
Caption: to various clusters using well-established sets of marker genes (Fig. 3c and Supplementary Data **1**)  Supplementary Data 1

Genes (50): ARL15, ENPP2, EMCN, EGFL7, ACE, CLEC14A, ICAM2, LMCD1, GIMAP7, CLDN5, GNG11, ECSCR, IFITM1, RUNDC3B, NOTCH4, CASKIN2, CD320, RAMP2, PLPP1, ESAM, SOX17, CRIP2, CXCL12, GIMAP5, CAVIN1, HEG1, CD93, TM4SF1, ERG, GIMAP1, IFITM3, GJA4, SSUH2, PALMD, KIF17, ADGRL4, NPDC1, RASIP1, ID3, LIMS2, ADAMTS6, GPR146, BCL6B, CDH5, PTPRB, SOX18, TEK, DEPP1, SRP14, CAV1
Column: 41392_2023_1511_MOESM2_ESM.xlsx-E6b_Regulatory_unit_top_genes-Unnamed_325
Caption: to various clusters using well-established sets of marker genes (Fig. 3c and Supplementary Data **1**)  Supplementary Data 1

Genes (40): SIDT1, PPP1R14B, MIF4GD, ABCD2, FAM149A, PRAG1, PNOC, PLD4, GLIPR1, SH2D3C, INPP4A, SPIB, CDKN2D, ZFAT, TMEM8B, CACTIN, CCR2, PTPRE, ADGRA2, GLT1D1, AADACL2, NEK8, FCHSD1, SLA2, IRF7, BRCC3, DACH1, SHD, LILRA4, PHYH, ADA, KCNMA1, MICAL2, RGS18, CYTH4, FN3K, IRF8, PTCRA, RNASE6, NIBAN3
Column: 41392_2023_1511_MOESM2_ESM.xlsx-E6b_Regulatory_unit_top_genes-Unnamed_326
Caption: to various clusters using well-established sets of marker genes (Fig. 3c and Supplementary Data **1**)  Supplementary Data 1

Genes (33): CD200, H2BC17, CD160, PNPLA5, CSRP2, TENT5B, PRIMPOL, POU5F1B, FRZB, XAGE5, MT1F, TRMT61B, TNFRSF10B, SLC16A1, PTHLH, POU5F1, TGFBR3, STK32C, FMO1, ZNF649, ATP6V1H, TNS4, COL7A1, FBXO27, CPSF4, MYBPH, PPP1R13B, EDN2, SLC35F2, FSCN1, CCDC51, GPATCH1, CLHC1
Column: 41392_2023_1511_MOESM2_ESM.xlsx-E6b_Regulatory_unit_top_genes-Unnamed_327
Caption: to various clusters using well-established sets of marker genes (Fig. 3c and Supplementary Data **1**)  Supplementary Data 1

Genes (41): HLA-DOB, ZP3, ITM2C, ALG13, RFT1, TNFRSF17, FKBP11, AKAP3, PNOC, APOBEC3B, ZC3HAV1, ZNF700, TXNDC15, SPACA3, CD79A, CCR10, C2orf72, GCC1, ANXA6, ICAM3, TMPRSS11B, DERL3, LAX1, MEI1, ZNF512, BTG2, ETV2, JSRP1, ZNF564, TSC22D3, CD27, SSR4, DIABLO, PIM2, MZB1, IGLL5, E2F5, ZNF275, ELP3, ZC2HC1B, JCHAIN
Column: 41392_2023_1511_MOESM2_ESM.xlsx-E6b_Regulatory_unit_top_genes-Unnamed_328
Caption: to various clusters using well-established sets of marker genes (Fig. 3c and Supplementary Data **1**)  Supplementary Data 1

Genes (47): MT1X, MTFP1, MMP9, RNF128, SDHD, KIT, PIK3R6, POU2AF3, PFAS, NOB1, SERPINB4, UNG, SULF2, HMCES, IL27, NOS2, CKMT1A, TSC22D1, NUDT10, SLC25A5, MYC, TMEM132A, C1QBP, EIF4A1, LDHB, SERPINB13, ZBED3, NREP, TMEM108, CNNM2, ZNF333, MEX3A, CCND1, ATP11C, TYW1, ANXA1, KCTD15, NPM1, ASCL2, SOX4, POU2F3, CKMT1B, SLC12A8, RNF24, IMPDH2, CD14, CD9
Column: 41392_2023_1511_MOESM2_ESM.xlsx-E6b_Regulatory_unit_top_genes-Unnamed_329
Caption: to various clusters using well-established sets of marker genes (Fig. 3c and Supplementary Data **1**)  Supplementary Data 1

Genes (50): CCNI, NOP53, ZNHIT6, EXOG, TFAP2A, SSPN, ZNF652, CHPT1, FGFR2, SYNGR1, NMRK1, ZFP36L1, CEBPD, PRKAR2B, F3, NFIB, ALDH3A2, CIRBP, LRATD1, MIMS2, TRNP1, MPZL2, TAX1BP3, LGALS8, ZNF703, ATG4D, HIVEP3, SLC6A6, RNF207, VAV3, SLC25A26, LMO4, INPP5J, PABPC1, TSHZ2, PLEKHA4, PLEKHH3, NFIX, CSDE1, CYP2B6, KLF5, SLC48A1, GLUL, SIX3, CBFA2T2, EPAS1, TLE5, ARHGAP23, LRIG3, SIPA1
Column: 41392_2023_1511_MOESM2_ESM.xlsx-E6b_Regulatory_unit_top_genes-Unnamed_330
Caption: to various clusters using well-established sets of marker genes (Fig. 3c and Supplementary Data **1**)  Supplementary Data 1

Genes (46): GPR87, TMPRSS11D, DDB2, TNFRSF18, SERPINB5, DAPL1, FHL2, PRXL2A, TP63, SLC6A15, PCP4L1, LURAP1, BLMH, ATP1B3, PLCXD2, EPHB4, SOX15, TNS4, EPHB6, ATP2B4, ACD, IL1R2, TMEM237, NUDT10, ACOT11, FAT2, LTBP4, PRODH, HYKK, GJB5, KRT5, GUCY1B1, CLMB, PHLDA3, PKM, AQP3, AOPEP, MT1X, HLF, KCTD1, PERP, FGFR3, NBL1, SFN, S100A16, ARL4D
Column: 41392_2023_1511_MOESM2_ESM.xlsx-E6b_Regulatory_unit_top_genes-Unnamed_331
Caption: to various clusters using well-established sets of marker genes (Fig. 3c and Supplementary Data **1**)  Supplementary Data 1

Genes (44): C8orf88, CD72, FASTKD2, RMND1, COL17A1, COPS7B, PSPH, SNAPC4, TESMIN, SIX5, ZNF408, PALD1, RIBC2, KRT6B, TCEANC2, UBN1, ASNS, ABLIM2, LSM11, TIMP1, ACTR6, ARL16, NDUFAF7, ERLN, TUBG2, MIF, HES6, CFAP97, M1AP, ABCD2, APOBEC3F, EEPD1, XXYLT1, ZFY, KIF13A, PMS1, PNMA8A, SP140, GPR183, PSMD9, PDE6H, IDO1, CAMSAP1, HLA-G
Column: 41392_2023_1511_MOESM2_ESM.xlsx-E6b_Regulatory_unit_top_genes-Unnamed_332
Caption: to various clusters using well-established sets of marker genes (Fig. 3c and Supplementary Data **1**)  Supplementary Data 1

Genes (45): RESF1, BRCA1, LOXL1, TEDC2, TMEM119, VPS72, CSF1, FERMT1, PLRG1, WDSUB1, C5orf47, CHEK1, RGN, DENND4A, QPCTL, HSF5, LENG9, ATP8A1, RAD54L, ZSCAN25, RHNO1, TMEM108, RBBP8, EXOC6B, DTD2, DGKB, RCOR3, ILDR1, FABP3, CCNE2, POFUT3, TPRG1, KLC2, MIER2, LAMC2, PPARGC1A, TMEM38A, CENPH, ATG4C, GRIN1, PRELP, SMIM11, TMEM89, SOX13, CYP4Z1
Column: 41392_2023_1511_MOESM2_ESM.xlsx-E6b_Regulatory_unit_top_genes-Unnamed_333
Caption: to various clusters using well-established sets of marker genes (Fig. 3c and Supplementary Data **1**)  Supplementary Data 1

Genes (45): CATSPERD, WDR38, FAM174A, VWA3B, IFT38, IFT57, TSTD1, CDHR3, CIMIP1, DNAAF1, DNPH1, CIMAP1B, TPPP3, COQ4, C10orf95, POLR2I, C21orf58, P4HTM, CCDC24, CCDC30, CFAP53, DYNLRB2, TMEM190, CAPS, SMIM22, CES4A, SSBP4, SPMIP6, CCDC78, NWD1, CIBAR2, AKAP9, CARS1, NME9, CCDC146, DYNLL1, CCDC170, KLHDC9, RSPH1, UFC1, PRDX5, TTC16, ZNF688, CFAP126, MORN2
Column: 41392_2023_1511_MOESM2_ESM.xlsx-E6b_Regulatory_unit_top_genes-Unnamed_334
Caption: to various clusters using well-established sets of marker genes (Fig. 3c and Supplementary Data **1**)  Supplementary Data 1

Genes (35): GDAP1, TSPOAP1, CCL23, LTB, PRR22, GNB4, SIGLEC5, PSTPIP2, MRTFA, RNF180, CNTN3, SLC12A9, TLR10, BNC2, PPP1R14A, GANC, RGPD8, NSD1, NMUR1, IGFBP5, MMP3, PTPRE, U2AF1L4, HIVEP3, SPIB, GZMB, RNF128, HLA-DQB2, ADAM19, PGLYRP4, RUNX3, BCL7A, CSF2RB, ADCY7, JAKMIP1
Column: 41392_2023_1511_MOESM2_ESM.xlsx-E6b_Regulatory_unit_top_genes-Unnamed_335
Caption: to various clusters using well-established sets of marker genes (Fig. 3c and Supplementary Data **1**)  Supplementary Data 1

Genes (43): CNOT9, PTPRS, GIGYF1, APOBEC3C, CBX6, GRID1, RXRB, GAB1, XK, EPPK1, FANCD2, MFN1, ZNF862, TCTN2, TSPYL1, MDM4, APOBEC3D, TMED4, COCH, GID4, AFMID, THAP5, CDC42SE1, LRRC75A, CTNNB1, MAP3K20, INSR, PER2, SAMD12, C1orf56, HNRNPH1, GRHL2, PAQR7, MED7, KCNJ2, FBXO6, ARL15, MTA1, PDE12, COL7A1, B4GALT1, SET, TRA2A
Column: 41392_2023_1511_MOESM2_ESM.xlsx-E6b_Regulatory_unit_top_genes-Unnamed_336
Caption: to various clusters using well-established sets of marker genes (Fig. 3c and Supplementary Data **1**)  Supplementary Data 1

Genes (49): PRB2, CMPK1, CA2, SYCE1L, TMED2, ETFRF1, FICD, TMEM123, TSPAN13, SLC39A8, PRB1, TCN1, TPD52, CCNC, PDCD4, DNAJB9, RAB4A, AP3S1, LRRC26, AQP5, ALG2, CA5B, PLPP5, NDRG2, AZGP1, UBA5, GJC3, MCFD2, MXRA7, MOCS2, GMPR, P4HB, TMED9, FGF12, C6orf58, ARF4, PGM3, XBP1, SELENOK, SRP54, TMED10, RBM3, SPTSSA, SDF2L1, TMED3, TRAM1, SEC61G, SH3YL1, HERPUD1
Column: 41392_2023_1511_MOESM2_ESM.xlsx-E6b_Regulatory_unit_top_genes-Unnamed_337
Caption: to various clusters using well-established sets of marker genes (Fig. 3c and Supplementary Data **1**)  Supplementary Data 1

Genes (39): KCNQ3, ARMC6, DLX3, SLC5A7, DEMA1, SGIP1, HEY2, ABCC8, MKRN2, FATE1, P4HA3, TNNT3, HRC, BMP4, MS4A2, CABP1, PGF, ADH1B, LHFPL6, CHRNA2, ITGA7, HIVEP3, MGARP, SPX, HOXA7, ZNF660, PDGFRB, HIGD1B, WIF1, SLC38A11, SFTA2, PLA2G4C, PDE3A, CNR1, COXFA4L2, CHP2, FMO1, PLAC9, HSPB2
Column: 41392_2023_1511_MOESM2_ESM.xlsx-E6b_Regulatory_unit_top_genes-Unnamed_338
Caption: to various clusters using well-established sets of marker genes (Fig. 3c and Supplementary Data **1**)  Supplementary Data 1

Genes (39): CHST13, IL1R2, SLC8A1, BCL2, SERPINI1, VCAN, BICC1, ADGRG2, JAM3, LSAMP, PIAS1, ACAA2, IGLL5, TRIM61, ZGLP1, POU2F2, H2AC20, PPP6R1, AGTPBP1, RHBDD1, CA3, SELL, GPX3, ANK2, CST4, TLR5, CFP, CIDEB, ACP3, FSCN3, F13A1, KRT4, RNASE2, AOAH, DENND1C, LRRD1, C2orf42, ADGRE3, MCPH1
Column: 41392_2023_1511_MOESM2_ESM.xlsx-E6b_Regulatory_unit_top_genes-Unnamed_339
Caption: to various clusters using well-established sets of marker genes (Fig. 3c and Supplementary Data **1**)  Supplementary Data 1

Genes (50): LTC4S, RENBP, ARHGAP25, FTL, HLA-DQA1, FXYD5, MSN, SLC11A1, ALOX5, VWA5A, PLCB2, CATSPER1, SPN, CARD16, MS4A7, ARHGDIB, NCF4, TPSAB1, COLGALT1, GCHFR, LAT2, CPA3, SRGN, LST1, JAML, APOC1, FTH1, HPGDS, LCP1, CD53, VIM, ALOX5AP, FCGR3A, BTK, LAPTM5, NUPR1, TMSB4X, MYO1F, C1QA, ARHGEF6, RGS19, CD37, LYL1, DPYSL2, FFAR4, SERPINA1, RHEX, RAC2, GPSM3, TGFB1
Column: 41392_2023_1511_MOESM2_ESM.xlsx-E6b_Regulatory_unit_top_genes-Unnamed_340
Caption: to various clusters using well-established sets of marker genes (Fig. 3c and Supplementary Data **1**)  Supplementary Data 1

Genes (44): IRX5, RCAN2, SPTSSB, PPP3CA, MARVELD1, CCDC148, TMEM198, LMF1, RIPOR3, CCDC159, KSR1, PLEKHN1, FITM2, ZP3, HOXB3, NPY, ZNF594, RMC1, MATN4, ZNF517, KDM6B, CLCA4, SLC52A3, FAM91A1, ZMYM6, INMT, SMOX, EBF4, LAMA3, NOX4, DUSP12, POMZP3, TNFRSF12A, CDC23, TRIM58, GABPB1, DNASE1L1, NAB1, BTBD17, PPP1R16B, FBXL14, KCNH3, TPK1, EFNA5
Column: 41392_2023_1511_MOESM2_ESM.xlsx-E6b_Regulatory_unit_top_genes-Unnamed_341
Caption: to various clusters using well-established sets of marker genes (Fig. 3c and Supplementary Data **1**)  Supplementary Data 1

Genes (47): LIMCH1, ARFGEF3, SH3BGRL2, PAM, SPATA32, TSPYL1, SIK1, FAM174B, DSTN, SRP54, TMEM238L, PPP1CB, GAN, SEZ6L2, TSPAN13, NADK2, PER1, IDI1, GPR160, PPP3CA, SORD, TMED4, ATP1B1, PER2, DNAJC3, CBX6, MBOAT1, NR4A1, SPINT2, XBP1, FXYD3, SERP1, CXCL17, IRS2, CHPT1, MB, SEC63, TMEM125, INSR, CHP1, SLC12A2, SLC35A3, STEAP4, CPD, SARAF, SLC41A2, TOB1
Column: 41392_2023_1511_MOESM2_ESM.xlsx-E6b_Regulatory_unit_top_genes-Unnamed_342
Caption: to various clusters using well-established sets of marker genes (Fig. 3c and Supplementary Data **1**)  Supplementary Data 1

Genes (46): CLEC11A, LGALS2, H1-4, BTG2, CBFA2T3, MEF2C, PTPRCAP, LIMD2, PLXNC1, SP140, CLIP2, DOCK10, BANK1, ANKRD23, CD48, CFP, MS4A6A, FCMR, TRAF3IP3, VPREB1, ARHGAP45, TSPAN33, RNF175, PRKCB, PLEKHO1, FGL2, STAB1, CORO1A, TRAF5, RCSD1, CD14, IFIT3, MMP9, TLR10, POU2F2, CALHM6, IFIT2, CYTIP, CD79B, FCGR2B, FCRL5, MS4A1, AP1S2, CD19, DENND4A, FCN1
Column: 41392_2023_1511_MOESM2_ESM.xlsx-E6b_Regulatory_unit_top_genes-Unnamed_343
Caption: to various clusters using well-established sets of marker genes (Fig. 3c and Supplementary Data **1**)  Supplementary Data 1

Genes (48): GFRA1, PAPPA, SYDE1, COL14A1, LEPR, C1R, INMT, CACNA2D1, SCN7A, NR2F1, COL13A1, OLFML3, PDGFRB, HMCN1, ABCA6, SVEP1, ZNF423, AK4, MMP23B, LAMC3, MFAP4, CTSK, DLC1, COL6A3, HTRA3, MGP, PRDM6, FAM181A, FBLN1, SGIP1, APCDD1, LTBP2, PRMT8, C1S, PRB2, MMP2, ABCA8, F13A1, RGN, DPT, COL8A1, GALNT16, TMEM119, FGF7, COL6A2, PTGDS, PLCB1, COL6A1
Column: 41392_2023_1511_MOESM2_ESM.xlsx-E6b_Regulatory_unit_top_genes-Unnamed_344
Caption: to various clusters using well-established sets of marker genes (Fig. 3c and Supplementary Data **1**)  Supplementary Data 1

Genes (43): GPR183, NCR3, FSCN1, XCL2, USP12, NFKBIA, HASPIN, CCL1, TMC8, TNFAIP8, RSAD2, GADD45B, SLC7A11, CD5, ADA, PPIF, SH2B2, THNSL1, TVP23A, CCL22, SERPINB1, GLA, SCN7A, CD180, CRTAM, GLIPR1, IL10RA, CD83, CXCR3, TRAF1, BCL2A1, SLC6A4, SERPINB9, XCL1, CSF2RA, CD80, CCR7, LAMP3, ANXA6, SPHK1, TNIP2, NR4A3, RHOF
Column: 41392_2023_1511_MOESM2_ESM.xlsx-E6b_Regulatory_unit_top_genes-Unnamed_345
Caption: to various clusters using well-established sets of marker genes (Fig. 3c and Supplementary Data **1**)  Supplementary Data 1

Paper: PMC10256976 (part 7 of 42)
